Source: Rummagene, which extracts columns of genes from supplementary tables. Genes are given as human symbols even where the study used another organism, and not in the table's order.

Genes (30): TGFBI, TNFRSF19, MAP3K8, PLAU, IL1RAPL2, CYB5R2, IL1R1, TNFRSF10A, IL24, IL21R, IFNL3, TNFAIP6, MT-CYB, MT1M, FGF13, IL19, NFATC1, PTGES, IGFBP4, IKBKE, RPS6KL1, PPARGC1A, IL31RA, IL18, HGF, PRKCQ, IGFBP6, IGFL2, IL6, IL17B
Column: v1.xml-Table_1-Gene_Symbol

Genes (29): TNFRSF21, IL18R1, HIF1A, BCL2, CEBPG, CXCL8, IL11, CEBPA, SOCS2, TNFSF13B, ZNF10, IL13RA2, TNFRSF11A, FGF12, TLR3, NFKBIE, IL6ST, EGFR, TNFAIP3, E2F3, BCL2L11, NFKBIL1, HRK, TEK, GSTA2, GADD45A, ZNF528, TF, TLR4
Column: v1.xml-Table_2-Gene_Symbol

Paper: PMC3725824
